Paper: PMC9355307
Gene lists read by software from the paper's tables and supplementary files (Rummagene). Names were converted to human gene symbols, whatever the organism studied; row order is not kept.

Column: DataSheet1.docx-1-Gene
Caption: Click here for additional data file
Genes (17): CD99 VAMP7 AKAP17A SPRY3 P2RY8 GTPBP6 ZBED1 SHOX ASMTL PPP2R3B XG IL3RA PLCXD1 CSF2RA SLC25A6 DHRSX IL9R
